Gene lists read by software from the paper's tables and supplementary files (Rummagene). Names were converted to human gene symbols, whatever the organism studied; row order is not kept.

Genes (21): CCR4 LAG3 IL2 NAMPT CD3D ACTB TIGIT HAVCR2 CCR9 CTLA4 SURF4 USP47 IL13 PELI1 CD69 IL2RA CXCL13 GZMB IL6 CCR5 CCR7
Column: 41419_2025_7939_MOESM10_ESM.xlsx-Table_S3-Unnamed_2

Genes (5): IRF3 CD69 CD3D STING1 GZMB
Column: 41419_2025_7939_MOESM12_ESM.pdf-4-K866_nM; 41419_2025_7939_MOESM12_ESM.pdf-9-Unnamed_0; 41419_2025_7939_MOESM12_ESM.pdf-9-CM

Genes (6): GZMB IRF3 GAPDH STING1 CD3D CD69
Column: 41419_2025_7939_MOESM12_ESM.pdf-4-FK866_nM

Genes (5): CD69 IRF3 GZMB GAPDH CD3D
Column: 41419_2025_7939_MOESM12_ESM.pdf-5-Unnamed_0

Paper: PMC12373823
